Paper: PMC12047473
Gene lists read by software from the paper's tables and supplementary files (Rummagene). Names were converted to human gene symbols, whatever the organism studied; row order is not kept.

Column: mmc1.pdf-5-Unnamed_3; mmc4.pdf-46-Unnamed_3
Genes (10): CRTAM TNFSF9 CCL5 B2M TGFB1 CLEC2B CCL4 CALM1 SPON2 TNF

Column: mmc1.pdf-5-Unnamed_5; mmc4.pdf-46-Unnamed_5
Genes (9): CD55 ARPC5 VCAM1 TNFSF13B TGFB1 CD40LG CXCL13 CLEC2B SPON2
